Paper: PMC8106853
Gene lists read by software from the paper's tables and supplementary files (Rummagene). Names were converted to human gene symbols, whatever the organism studied; row order is not kept.

Column: 13046_2021_1954_MOESM1_ESM.doc-1-Target
Caption: from GeneChem (Shanghai, China). A CRISPR/Cas9 system was employed to knock out EMP3 in GL26**1**  Additional file 1
Genes (7): ACTB ARG1 CXCL10 CXCL9 IL10 TGFB1 TNF
